Paper: PMC8972092
Gene lists read by software from the paper's tables and supplementary files (Rummagene). Names were converted to human gene symbols, whatever the organism studied; row order is not kept.

Column: bloodBLD2021012652-suppl2.xlsx-5F-HPC_K562_Splicing_Expr-ENSEMBL
Caption: Click here for additional data file
Genes (820): PHYH, IMMP1L, STS, GALT, FAM20B, SPSB3, POC5, NMRK1, MAMDC4, TSPAN3, REV1, WARS1, KLHDC4, NFKBIE, HECA, ARL5A, OCEL1, NICN1, EML4, BCOR, PPP3CA, RDH13, PANK1, TSPYL2, STRADB, COG4, PIP4K2C, EFCAB14, CENPK, VEZT, CDK7, DLST, CCDC88B, FUBP1, HECTD1, UBAP2, PIEZO1, TRIM37, TBC1D8, SLMAP, RBM26, RAB5IF, ATXN2, SYNJ2, SLC8B1, NAPG, GRK5, S100A1, LANCL1, ZNF490, PTK2B, CCND2, CHEK1, HYCC1, CD44, STAG2, MKNK2, EHMT1, SLC25A15, UIMC1, MTERF2, IMMT, KATNAL1, PRC1, OXCT1, UBXN4, BCAS4, HNRNPAB, PACC1, GOLT1B, PPARA, TYMS, TP53BP1, VPS35, IP6K2, ASXL1, ENOX2, CENPQ, GIGYF2, AKAP9, TAF1C, WDR62, XPO1, OSER1, RNF123, SMAP1, VCF1, MACF1, GGCX, CDT1, BMAL2, TTL, RAD51D, RAC1, PER1, THOC1, TBC1D5, ATF5, NSF, THAP2, PPHLN1, PABIR2, RBM15, SEC31A, SRSF6, PDK1, TNKS, ZNF84, FBXL6, TMEM254, KLHL24, ADCY3, GBP4, VPS26C, HADHB, NOLC1, BORCS5, GORASP1, NUDT13, INIP, RAB18, MXRA8, DFFA, ETFA, FMR1, PLCXD1, FBXO21, SNRPB2, UXS1, API5, C14orf93, IFRD1, IQCB1, RLIM, DRC8, CUTA, ELF1, CYRIA, CIAO1, BCL2L1, BCS1L, RGPD8, TACC1, OXA1L, GPR108, HSPA4L, MFN1, COASY, SMARCA4, RNF214, DDA1, CAAP1, ENOSF1, CLINT1, FHIP1B, RBBP9, ITGAM, DNM2, TM9SF2, USP45, SLC7A6, MIMS1, CDKL3, KMT5A, AGTPBP1, PTK2, EXO1, ARID1B, AP1B1, ZNF138, RFX2, MIGA2, TSC22D2, ACTR6, RAP1GDS1, CCNC, EPB41, PAPOLA, GMFB, ROGDI, ZNF263, NOB1, CNOT11, TJP2, AMT, LIPA, CNOT8, SPSB2, SRRM1, TBC1D23, MAP7D1, EEPD1, NUP35, ARF3, NUDT4, PSMD14, SPPL2A, GPATCH2L, VPS13A, SPRED2, UAP1L1, RBM18, FAM3A, TRIP12, ECI2, URI1, EIF3C, APBB3, SAP30L, STAT5B, UGGT1, MLLT10, ECT2, BAG6, GIMAP6, DNM1L, PPP6R3, TSHZ1, GLE1, MSL3, ACSL3, ABRAXAS1, TCIRG1, TTLL5, BTN2A1, FAM111A, GNB1L, PSTK, PGBD1, AKAP17A, PSPC1, HAGHL, SUGP1, BLTP3B, AFMID, GPD1L, MECOM, TVP23C, PKMYT1, SETD5, THUMPD3, KRABD5, RELCH, PELI2, TM2D3, DCAF6, SERHL2, HDAC6, PROS1, TASOR2, ZZEF1, SORBS1, WNK1, KIF24, OTUD4, CALM2, RIPK2, ACIN1, GLT8D1, STAU2, KLHL42, NCOR1, DENND1A, DCAF11, RAB31, DTWD1, CASP8, YPEL5, MXI1, STRN3, RMDN1, FLT3LG, ELOVL6, MINDY4, NUP133, CSTF1, SUGP2, PACRGL, ABCB6, SKIC2, FEZ2, PINK1, CNPY2, EIF4EBP2, FLNB, NUFIP2, PPP1R16A, RECQL4, PPP2R3C, ATP6AP2, SLC30A7, PRP4K, TOPBP1, OSBPL11, ERCC3, CDCA7, ISCU, SNX14, TMEM175, ATRN, PDCD2, CPNE3, SLC25A33, BTN2A2, TUT4, TENT2, COQ6, CLASP1, SEC22C, CYTIP, RPA3, E2F6, ITGAV, EPM2A, ALG2, HMGN1, ZC3H7A, ABTB1, PLCB2, TENT5C, NSMF, QTRT2, BTD, DDX39B, XK, MAPK8, RASAL2, ZNF410, CDCA8, PDP1, CASP10, HDHD2, ELMO2, FURIN, CNNM2, ZNF350, CRYZ, WARS2, RMND5A, UBP1, MANBA, MFSD1, KCTD10, METTL5, EML3, CDC42EP2, SNRK, NEMF, AKIRIN2, PHF20L1, SDC1, MSTO1, KPNA3, PCSK6, FHIP2A, RBM25, FOXRED1, ZNF707, ZNF655, MYL12A, PRPF38A, STAT3, HMGA1, DPH5, SUSD1, M6PR, PDCD10, DZIP3, PCMTD1, CCNT2, PALS1, TCEA2, NPIPA1, PHF21A, SOCS4, JARID2, CCDC136, KLHDC2, C10orf88, ZNF215, FANCA, ATXN3, RGS14, PRKCSH, ZNF789, SUPT7L, NFATC2IP, GBGT1, RHOQ, ZNF598, PSMB8, RCOR3, CRBN, CCDC14, DPP7, CHTF18, SSX2IP, MTRF1L, TMED10, DIP2B, BTBD10, PLEKHG4, FOXN2, ZNG1A, RAB21, CD55, MINDY1, USP34, BCL2L12, GNAS, TRAPPC11, MIB2, CSNK1G3, SAT1, ZNF318, WASHC4, FAM149B1, ERGIC3, TSTD2, MROH1, TMEM218, APPL2, CENPV, METTL17, MEI1, BRD9, CARD9, BAZ2B, GGT7, GPR180, USP39, CCDC90B, C3orf38, ATP11B, KIAA0753, PAM, PPP2R2D, CNOT1, PROCR, CSTPP1, RBM39, CASD1, MTMR10, UBE2A, SEPTIN6, LARP4, FAM219B, PSIP1, EXOSC9, C7orf25, CHD9, YY1, PHB2, RFX3, EIF2AK4, SNRNP27, PPP1R15B, SKP2, CXXC1, SLC2A4, HMOX1, PARN, CREBZF, EIF4H, TESK2, TRA2A, ANKH, PSTPIP2, FAM107B, HNRNPUL1, HSPD1, CIZ1, STAM, TACC3, TMEM14C, GORAB, TRIQK, TSC1, MYNN, USPL1, KLHL3, OSTC, DCAF17, MOB3B, USP16, FDPS, MFSD2B, FAN1, ARMCX5, GOLGA3, TXNDC9, MORF4L1, PPP2R1B, KLF11, PUS7, SAC3D1, CCDC106, TRIM3, TPP2, CACUL1, CENPH, EMC1, FAM76B, NHLRC3, ERBIN, BTBD3, SMNDC1, MAP3K4, PIAS2, ABI2, TMTC4, PAXX, TAX1BP3, LTBP1, SIN3A, DCUN1D1, BOLA2B, AGO2, BAZ1B, XBP1, SLX1A, HSPBAP1, PLAGL1, P2RX6, RNF34, ATPSCKMT, TM4SF1, PLA2G12A, MRPS18C, MTERF4, FNBP1, QTRT1, CDCA3, ASAP1, VPS41, ATAD3B, CDR2, CDK11A, MACIR, C6orf62, MTMR1, SLC11A2, FASTKD2, NLK, UBN2, PGGHG, RABGGTB, CCP110, LGALS8, ANKRD10, PDGFRA, DRAM2, METTL26, ADAM9, LASP1, TIRAP, GSN, JMJD7-PLA2G4B, EI24, FBXW11, MICAL1, ZNF557, SORD, GCC2, ZNF431, ZDHHC16, PATL1, UBE2D3, LGALS12, DCLRE1C, RUFY2, MTDH, SLC39A8, CNTRL, CHD2, RECQL5, PIGQ, MYO9B, NR2C2, SLC35B3, CCDC47, TTC14, ANKFY1, OGT, EFHC1, AP1G2, SELENBP1, RFNG, LSM14A, TNFAIP1, PRKCD, GRAMD2B, ACD, TFPI, MTREX, AZIN2, PPP1CC, FDXR, MTMR2, ADM, TNFRSF21, KANSL2, ZNF26, ST7L, SH3BGRL, SH2D2A, HIBCH, NDUFAF5, AP5Z1, LETMD1, HMGN4, CRELD1, CHPT1, NUP98, ACAP2, CAPN7, RAD9A, KLC2, RPL41, ARL16, ZBTB21, CUL9, PDSS1, SGSM3, ZNF548, OSBPL3, EP300, HLTF, PDGFD, HSF1, SREK1, CCDC92, OSBPL9, RNF4, MINDY3, CCNJ, PIF1, SMUG1, MAP3K12, UBE2D4, GBA2, TMEM91, RNFT1, RBPJ, RRAGC, UNC13D, SPDL1, CARM1, ARIH1, CLCC1, RIDA, ODR4, RIOK3, NRSN2, NAA16, IDH3A, GINS3, NRIP1, SERBP1, LCA5, ARRDC3, RNF7, NFATC1, UCHL5, NIN, SLC19A2, SLC2A11, DYNLL1, RPL17, BLTP1, TRABD, GOLGA8B, KLF3, CCDC138, HEATR6, NIPA1, DCAF8, TPD52, TAB2, ABCA7, NAGLU, KCNAB2, CSNK2A2, DCAF16, SLC18A2, NME7, CCDC186, DGUOK, C2orf42, UBA7, MBIP, VPS9D1, SPACA9, PSME3IP1, GK5, FGFBP3, INO80B, ZCCHC7, TRAPPC13, FBXW5, RHBDD1, NKIRAS1, CEP20, TRIM33, FAM3C, DENND10, DVL2, MED21, KBTBD3, SLC12A6, CDC16, CCDC59, RANBP9, DTL, PPP3CC, ZGPAT, PML, ZSWIM8, ARPC4, RUSC1, SPA17, PPP1R12A, ANKHD1, MEGF6, NFYC, LNPEP, CYB5D2, C2CD5, MAP3K3, TMEM214, LUC7L3, ZNF561, CMC1, FBXO9, ICA1, ORAI2, BIRC6, MEIS2, SLC4A7, KDM2B, PCNP, PILRB, SH3BP2, DSN1, COPS2, SPTLC2, ID1, GFPT1, VBP1, ATF6, LDLR, THTPA, HAPSTR1, FAAP100, MAP3K7, SCO1, ZDHHC21, DRC4, UPF3B, ABI1, HIGD1A, LPXN, BRD1, CYTH3, SLC25A13, PMPCA, ZSCAN26, CDC7, ACTR3B, MFF, RFC5, GRIPAP1, SGTB, BUB1, LRRC40, APTX, PPOX, ABCC5, FKBP3, AFF1, COQ10A, PARP2, CERT1, ULK3, F2R, LYPLA1, FAM229A, HSPBP1, HNRNPK, CFH, CDC27, SLC25A39, ARPC5, CCR6, ZDHHC7, ITFG2, SP3, TM2D1, HEATR1, BORA, CA13, ARAP1, RO60, DBF4B, ID2, RBCK1, MTFR1, RIPOR3, ATG16L1, ZNF124, SMARCD3, MARK4, THRA, CDK11B, TOPORS, ABHD18, ZNF219, ZBED5, ARL13B, ZNF143

Column: bloodBLD2021012652-suppl2.xlsx-5F-HPC_K562_Splicing_Expr-Gene_id
Caption: Click here for additional data file
Genes (825): TMEM14C, ZNF561, UPF3B, PPHLN1, THTPA, JMJD7-PLA2G4B, HSPA4L, NFATC1, CACUL1, SKIC2, FEZ2, UBXN4, PHYH, MTERF2, CD44, MTMR2, COASY, NSMF, GIGYF2, LUC7L3, EIF2AK4, ARIH1, CIZ1, SETD5, MAPK8, SMAP1, FBXO9, PROS1, APBB3, FMR1, PMPCA, DZIP3, AP1G2, RAB21, CCDC88B, MLLT10, API5, SPRED2, PABIR2, PPP1R12A, BRD1, RECQL4, PLAGL1, MAMDC4, TENT5C, TSHZ1, F2R, RBM18, UBP1, RAB31, GNAS, ELMO2, USP16, SCO1, SGSM3, PDP1, CCDC106, RAC1, ZNF263, EMC1, MAP7D1, SEC31A, RNF123, BLTP3B, MTFR1, OSTC, ZNF143, LGALS8, PILRB, HSPBP1, AP1B1, FHIP2A, C14orf93, ARL5A, KLF11, NUDT13, SLC25A33, NBPF14, P2RX6, TSC22D2, VBP1, PPP2R3C, GBGT1, ZNF490, CARM1, TRABD, ARPC4, XBP1, ABHD18, WASHC4, DCAF8, SYNJ2, LCA5, CUTA, ZNF318, CSNK2A2, OCEL1, CHPT1, ELOVL6, PUS7, SPTLC2, ZNF84, CCDC90B, MEI1, RGPD8, AFMID, CYTH3, RRAGC, KBTBD3, EML4, SPSB2, TESK2, SMARCD3, ZNF598, SPDL1, ARF3, WNK1, ZNF655, RIDA, SPACA9, FAN1, SNX14, SNRK, UBAP2, TRA2A, PSTPIP2, MYO9B, SREK1, SERBP1, BIRC6, UBE2D3, WARS1, MORF4L1, RNF7, MBIP, ABTB1, OXCT1, SLC4A7, DPH5, PCMTD1, COPS2, CCDC92, OXA1L, TPD52, ZNF138, NUFIP2, PPOX, METTL5, PINK1, UGGT1, CARD9, GPR108, HECA, THRA, ZNF707, ABRAXAS1, ORAI2, MYNN, LETMD1, HIBCH, MFSD2B, SELENBP1, ITFG2, FGFBP3, OSBPL3, RFNG, SLC19A2, SMARCA4, TMEM91, TVP23C, PHB2, CIAO1, MEIS2, GALT, TMEM175, MYL12A, AGO2, MAP3K3, NHLRC3, CSTPP1, NBPF11, MECOM, NUP35, GPR180, NUP133, PALS1, RELCH, GINS3, CCNC, ACD, FNBP1, NEMF, PSTK, QTRT2, LNPEP, RHBDD1, KDM2B, PPP3CC, CDCA7, ZDHHC16, CCP110, ZDHHC21, STAT3, LYPLA1, CCNT2, TRIQK, CNPY2, ZNF215, DCUN1D1, SAP30L, TUT4, MSTO1, PIGQ, HMGN4, NIPA1, BUB1, PANK1, DCAF17, S100A1, LGALS12, C2CD5, ARAP1, RPL17, ABCC5, EI24, ATXN3, CENPV, PSPC1, TJP2, TIRAP, HADHB, CMC1, OGT, SNRNP27, DENND1A, NAGLU, TPP2, C2orf42, HSF1, GRAMD2B, CDK11B, SAT1, GMFB, GNB1L, CALM2, KLHDC2, DCAF16, ZDHHC7, NCOR1, SLC7A6, SOCS4, CNOT8, PER1, RAD9A, MIB2, APTX, MFSD1, CLINT1, NUP98, ARL13B, VEZT, PAM, E2F6, TRIM33, AKAP9, GPATCH2L, NUDT4, SIN3A, FKBP3, CCDC14, TM2D3, LTBP1, MROH1, FBXO21, PHF20L1, DCLRE1C, BAG6, HAPSTR1, ATAD3B, LARP4, CCNQ, FAM149B1, LDLR, SUSD1, ANKHD1, DTWD1, NDUFAF5, MAP3K4, FURIN, CENPK, ATF6, HMOX1, CNOT11, GGCX, CERT1, GOLT1B, PCNP, TAF1C, HSPBAP1, ATRN, UBN2, ERGIC3, ACTR6, TOPBP1, GBA2, ABCB6, NAA16, BOLA2B, TBC1D8, METTL17, STAM, FAM229A, STAG2, HNRNPAB, MACIR, ZNF124, DNM1L, XK, SGTB, CASD1, TTL, VPS35, RBM26, SUPT7L, DCAF6, TRIM3, NFYC, GOLGA8B, PLA2G12A, PIP4K2C, SMNDC1, THOC1, STRN3, DRAM2, RBM25, HEATR1, KLC2, SUGP1, SLC12A6, EXO1, TM4SF1, GK5, ID1, ABI2, CHEK1, PML, HNRNPK, CENPH, UIMC1, C6orf62, PLCB2, CSNK1G3, CDCA8, RPA3, ACIN1, ELF1, RAB18, FBXW11, MARK4, VCF1, EML3, NME7, METTL26, RPL41, KLHL3, VPS9D1, TAB2, RABGGTB, NSF, UXS1, PLCXD1, DDX39B, SLC8B1, SLC35B3, BORA, MEGF6, TYMS, CAAP1, ANKRD10, HDHD2, HSPD1, ANKH, CA13, IMMT, BTN2A2, STAU2, URI1, EHMT1, CLASP1, CCDC59, YPEL5, TNKS, MINDY1, IMMP1L, MAP3K12, RFX3, UCHL5, UNC13D, RDH13, CUL9, PGGHG, TSPAN3, GGT7, WARS2, EFHC1, SLC2A11, DBF4B, STAT5B, RCOR3, PPP2R2D, LRRC40, BORCS5, IFRD1, PPARA, KLHL42, RAB5IF, NAPG, ACAP2, STRADB, ROGDI, NICN1, HECTD1, FDXR, HDAC6, SPPL2A, PIEZO1, NBPF9, MACF1, DTL, VPS41, EPB41, GBP4, PCSK6, ABI1, ARPC5, MED21, RBM15, TSTD2, ZNF219, UBE2D4, PARP2, OSBPL9, RBCK1, SPA17, FDPS, MIMS1, FASTKD2, CDC42EP2, GSN, CCDC136, DVL2, SH3BP2, PPP4R3B, FOXRED1, ZNF557, TMTC4, TNFAIP1, PPP2R1B, PDSS1, CD55, ALG2, RNF4, TBC1D23, CRELD1, PKMYT1, MTDH, PGBD1, RBPJ, CDC16, CCDC186, MFF, FBXW5, TFPI, NOLC1, EEPD1, DIP2B, GLE1, SLC11A2, PIAS2, XPO1, BCOR, SSX2IP, KLHL24, PRPF38A, EP300, AFF1, PIF1, SEC22C, C3orf38, MOB3B, MTRF1L, NCOA4, THUMPD3, KIF24, PSMD14, FUBP1, BCL2L12, BAZ2B, ZNF350, CYB5D2, NR2C2, ZNF431, UBE2A, DDA1, ZNG1A, CXXC1, TMEM214, VPS13A, DCAF11, OSBPL11, PAXX, SLC25A39, KATNAL1, ZC3H7A, BMAL2, MANBA, ZNF26, SLC39A8, CRYZ, PSMB8, C10orf88, SH3BGRL, FAM3A, RMND5A, EIF4EBP2, UAP1L1, BTBD3, ADM, BCL2L1, TASOR2, COQ6, GORAB, CDK11A, PDK1, DNM2, MXRA8, NMRK1, ZBED5, ITGAM, KCNAB2, PPP1CC, RIOK3, UBA7, RANBP9, PPP1R15B, EPM2A, GLT8D1, TRIP12, RNF34, TSPYL2, RIPK2, SLX1A, ZSWIM8, INIP, FLT3LG, DRC8, AKIRIN2, CHTF18, REV1, FLNB, PDCD10, GFPT1, HEATR6, HLTF, MTMR1, DGUOK, CYRIA, TCIRG1, ABCA7, THAP2, USP45, ENOSF1, LPXN, MTERF4, MRPS18C, CDT1, CCR6, SLC25A15, ATF5, BTN2A1, ISCU, LANCL1, FBXL6, PACC1, TMED10, YY1, HMGA1, PDCD2, GRIPAP1, TXNDC9, KPNA3, PRP4K, CASP10, DENND10, CYTIP, KLF3, LASP1, OSER1, RAD51D, DRC4, ATG16L1, AGTPBP1, PDGFRA, CDCA3, ANKFY1, DFFA, HYCC1, ERBIN, CCDC138, PRC1, PACRGL, ZZEF1, CSTF1, HMGN1, KIAA0753, ARRDC3, MINDY3, GIMAP6, NLK, STS, FANCA, PAPOLA, PTK2, ZNF548, ECI2, CDKL3, RFX2, CPNE3, AMT, ECT2, EFCAB14, ERCC3, PATL1, NRSN2, CDK7, CCDC47, EIF4H, SH2D2A, TMEM254, PPP6R3, POC5, USPL1, SLC2A4, COQ10A, ARL16, ACSL3, CNOT1, TM9SF2, ICA1, ZCCHC7, SORD, ULK3, TAX1BP3, MINDY4, SLC18A2, CRBN, DLST, IDH3A, CDR2, GCC2, MIGA2, SOD2, SRRM1, BTBD10, INO80B, MTREX, ZGPAT, TP53BP1, CLCC1, RLIM, EIF3C, SERHL2, UBE2F, FAM20B, IQCB1, DYNLL1, FAAP100, ATXN2, SDC1, TRAPPC11, SMUG1, RMDN1, MSL3, PPP1R16A, KLHDC4, MICAL1, FOXN2, AKAP17A, FAM3C, ATP11B, FAM107B, NFKBIE, GPD1L, KANSL2, RUSC1, ZBTB21, PSME3IP1, CDC7, CHD9, CNNM2, RGS14, DSN1, TTC14, MAP3K7, RNF214, BAZ1B, RFC5, TRAPPC13, RECQL5, BLTP1, SUGP2, ODR4, APPL2, RASAL2, NKIRAS1, C7orf25, NOB1, SLC30A7, ASXL1, RBBP9, ARMCX5, HNRNPUL1, ACTR3B, GORASP1, IP6K2, MKNK2, M6PR, SRSF8, TACC1, ETFA, SRSF6, MTMR10, NIN, CENPQ, CCND2, CCNJ, RHOQ, VPS26C, SPSB3, PARN, TOPORS, TTLL5, FAM111A, EXOSC9, ID2, USP34, CFH, ENOX2, HAGHL, PHF21A, FHIP1B, OTUD4, NFATC2IP, KMT5A, ST7L, BCAS4, LSM14A, AP5Z1, NRIP1, CHD2, TCEA2, ZNF410, ADCY3, GRK5, RAP1GDS1, MFN1, SP3, TRIM37, CASP8, KRABD5, SNRPB2, ASAP1, PRKCD, PDGFD, WDR62, ZNF789, RO60, USP39, ATPSCKMT, PRKCSH, TENT2, RNFT1, ADAM9, GOLGA3, COG4, FAM76B, PPP3CA, DPP7, KCTD10, FAM219B, ATP6AP2, PROCR, TBC1D5, SKP2, PELI2, CEP20, BTD, CDC27, PLEKHG4, JARID2, TSC1, LIPA, BCS1L, BRD9, RBM39, CAPN7, TACC3, MXI1, ITGAV, CNTRL, SLMAP, TM2D1, ARID1B, HIGD1A, QTRT1, PTK2B, SAC3D1, TNFRSF21, CREBZF, RUFY2, SORBS1, PSIP1, SLC25A13, TMEM218, RIPOR3
